Paper: PMC11457863
Gene lists read by software from the paper's tables and supplementary files (Rummagene). Names were converted to human gene symbols, whatever the organism studied; row order is not kept.

Column: jciinsight-9-179106-s248.pdf-1-Fatal_versus_non-fatal_melioidosis; jciinsight-9-179106-s248.pdf-9-Discovery_cohort
Genes (22): AGT C5 CEBPA CEBPB CSF3 EZH2 IFNG IKBKB IL17A IL1A IL1B IL22 IL33 IL4 IL6 NOD2 OSM PTGER2 STAT1 STAT3 TGFBR2 TNF

Column: jciinsight-9-179106-s248.pdf-9-Unnamed_2
Genes (22): CEBPA CSF1 CSF2 CSF3 EGF HIF1A IFNG IL17A IL1B IL4 IL6 KLF2 MYD88 NR3C1 OSM PGR PPARG SP1 STAT3 STAT6 TGM2 TNF

Column: jciinsight-9-179106-s249.xlsx-Supplemental_Figure_6-Up-DEGs_in_Discovery
Genes (475): ABCA13 ABCG5 ABCG8 ACER3 ACOD1 ADAMDEC1 ADAMTS3 ADAMTS9 ADCY3 ADCY6 ADGRE1 ADGRF5 ADGRL4 AFAP1L1 AIF1L ALOX15B ALOX5AP AMOTL1 ANGPT2 ANKRD22 ANKRD33B ANKRD34B ANKRD55 ANLN ANO10 ANXA3 AOC1 AP3B2 APBB2 AREG ARG1 ARHGAP29 ARHGEF15 ARHGEF17 ARMH1 ARNT2 ASPH ATP11B ATP2C2 ATP8B4 ATP9A B3GNT5 BCAR1 BCL2A1 BCL2L15 BCL6B BMAL2 BMX BPI BTBD19 C19orf84 C1orf226 C3 C3AR1 CA3 CA4 CACFD1 CADPS2 CAMK1G CAMSAP3 CAPG CARD10 CCDC34 CCL19 CCL2 CCL20 CCL3 CCL4 CCL8 CCM2L CCNA1 CCRL2 CD163 CD163L1 CD177 CD24 CD55 CD82 CDADC1 CDHR2 CDKN2C CEACAM1 CEACAM6 CEACAM8 CEBPE CEL CENPF CEP55 CFH CH25H CHDH CHIT1 CHMP4C CIT CKAP2L CKAP4 CLDND2 CLEC4D CLEC5A CMTM4 COCH COL17A1 COL4A2 CORO6 COX6B2 COXFA4L3 CREB3L1 CRHR2 CSF1 CSGALNACT1 CSGALNACT2 CTF1 CX3CL1 CXCL10 CXCL12 CXCL17 CXCL8 CYB5R2 CYP19A1 CYP1B1 CYP26B1 CYP3A5 CYSTM1 CYYR1 DAAM2 DACH1 DENND2C DEPDC1 DEPDC4 DGKI DHCR7 DHFR DHRS9 DLC1 DNAAF1 DNAH10 DNAH3 DPPA4 DPYSL3 DYNLT5 DYTN E2F2 EBI3 EHD2 EMCN EMILIN2 ENPP2 ENPP4 ENTPD7 EPPK1 ERC2 ERG ERLIN1 EXOSC4 F12 F3 FAM107A FAM110B FAM20A FAM89A FAR2 FBN1 FCAR FCER1G FCN3 FERMT2 FFAR3 FGB FGD5 FHIP1A FNDC4 FOSL1 FOXC1 FSD1L FUT1 G0S2 GABRE GADD45A GALNT15 GALNT2 GCKR GCLM GDF15 GGT1 GGT5 GJA1 GLDN GPR141 GPR4 GPR42 GPR84 GRB10 GRIK5 GYG1 H1-3 H3C8 HAMP HBEGF HGF HIP1 HK3 HP HPD HPGD HPR HRH4 HS3ST3A1 HS3ST3B1 HSD11B1 HSD3B7 HSPA1B HSPA4L ID1 IDI1 IER3 IGF2BP3 IGFBP5 IL10 IL17C IL17RB IL18R1 IL18RAP IL1A IL1R2 IL1RAP IL1RN IL22RA2 IL27 IL33R IL36R IL3RA INHBA INMT INSYN2A IQGAP3 IRX3 ITGA7 ITGA9 ITPKC KCNE1 KCNG2 KCNMA1 KIAA1217 KIF14 KIF20A KIF4A KIRREL2 KITLG KL KLF14 KLF5 LAD1 LAIR1 LAMB3 LBP LCN2 LDHA LDLR LGR4 LHX4 LIFR LILRA5 LOC102723475 LOC102724594 LRG1 LRRC32 LRRN1 LTF MAFG MAOA MAP2K6 MCAM MCEMP1 MERTK METTL9 MGAT5B MMP27 MMP8 MMP9 MOSPD3 MPDZ MPO MROH6 MS4A4A MSRB3 MUC1 MUSTN1 MYO10 MYO1B MYOF NCOA7 NDST3 NECAB1 NECTIN2 NEDD4 NES NEURL3 NFIB NFKBIA NKG7 NNMT NOS1AP NPTX2 NR2E1 NRN1 NSUN7 NTSR1 NXF3 NXN OLAH OLFM4 OLIG1 OPLAH ORM1 ORM2 OSCAR OSMR PAX3 PCDH8 PCK1 PCOLCE2 PCSK9 PDE4D PDGFC PDSS1 PENK PEX11G PFKFB2 PFKFB3 PGD PIM1 PIM3 PIMREG PKD1L3 PKP1 PKP2 PLA1A PLA2G2A PLAC8 PLCH1 PLK3 PLSCR4 PLTP PNPLA6 POR PPM1N PRDM5 PRL PRTN3 PTGES PTGR1 PTK6 QSOX1 RAB17 RAB20 RAB3C RAB3IL1 RAB42 RAMP3 RASGEF1B RASIP1 RBPMS RETN RGL4 RHAG RIPOR3 RNASE3 S100A12 S100A16 S100A8 S100A9 S100P SAA1 SACK1A SACK1F SAMSN1 SCG2 SCN5A SCN8A SCN9A SDC4 SEMA3F SEMA6B SERPINB1 SERPINB10 SERPINB2 SESN2 SFXN1 SGPP2 SHANK3 SHE SHOX2 SIGLEC10 SIGLEC12 SLAMF7 SLAMF8 SLC12A5 SLC14A2 SLC1A2 SLC1A3 SLC22A31 SLC26A4 SLC28A3 SLC2A3 SLC2A6 SLC39A8 SLC51A SLC6A11 SLCO2B1 SLCO4A1 SLCO4C1 SMCO2 SMPDL3A SNX3 SOCS1 SOCS3 SORCS2 SORT1 SOX7 SPARCL1 SPATA12 SPATC1 SPMIP8 SPRY1 SRSF12 ST6GALNAC3 STAB2 STAC STAP2 STARD13 STIMATE STOM STON1 SUSD3 TAAR1 TARM1 TBC1D8 TBX20 TCIM TCN1 TDRD9 TEAD4 TFF3 THBS1 TIMP3 TIMP4 TIPE3 TJP1 TLN2 TM4SF1 TM4SF20 TMEM52B TMEM92 TMIGD3 TMT1B TNFAIP3 TNIP3 TP53I3 TRIB1 TRIM71 TROAP TSPAN12 TWIST2 UBE2H UGCG VLDLR VNN1 VSIG10L VSTM1 VWA5A WFDC1 WIPI1 YOD1 ZC3H12A ZDHHC19

Column: jciinsight-9-179106-s249.xlsx-Supplemental_Figure_6-Down-DEGs_in_Discovery
Genes (651): ABCD2 ACER1 ACSL6 ACVR1C ACY3 ADA2 ADAM23 ADAMTS10 ADAMTS5 ADAMTSL5 ADCY9 ADGRA2 ADGRB2 ADGRB3 ADGRD1 ADGRE3 ADGRG1 ADORA1 ADRB1 AGAP1 AGMAT AHNAK AIRE AJAP1 AK5 AKAP6 ALOX15 ALPK2 ALS2CL AMIGO1 AMOT AMZ1 ANKK1 ANKRD31 ANKUB1 ANO5 ANO9 AQP11 ARHGAP20 ARHGAP22 ARHGAP39 ARHGEF10L ARHGEF4 ARMC3 ARPIN ASGR1 ASPRV1 AVIL B3GALT2 B3GNT3 BAIAP3 BBS5 BCL11B BCL2 BFSP1 BICDL2 BMP3 C10orf105 C17orf113 C2orf81 C4orf50 CABP4 CACNA1H CACNA1I CACNA2D3 CACNG6 CACNG8 CALHM2 CAMK4 CARNS1 CASS4 CAVIN3 CC2D2A CCDC141 CCDC144A CCL5 CCN3 CCR2 CCR3 CCR6 CCR8 CD160 CD180 CD1A CD1B CD1C CD1E CD200R1L CD207 CD244 CD248 CD28 CD300LB CD3D CD3E CD3G CD4 CD40LG CD5 CD52 CD6 CD86 CD8B CD96 CDC50B CDH6 CDHR3 CDK15 CDKN1C CDO1 CDS1 CELSR2 CEP126 CFAP46 CFAP92 CFD CHN2 CIMIP5 CLDN23 CLEC10A CLEC4C CLEC4F CLMP CLYBL CMKLR2 CNNM1 CNTNAP2 COL19A1 COL6A2 CORIN CPA3 CPA5 CPED1 CPVL CRB3 CRTAM CRYBG3 CRYGN CSF1R CSMD1 CTTNBP2 CUX2 CX3CR1 CXCL5 CXCR3 CYB561 CYP2S1 CYP2U1 CYP4F12 CYP4F22 CYSLTR2 DAB1 DAGLA DBNDD1 DBP DGKK DIP2C DMRTC2 DNAH6 DNAI3 DNASE1L3 DNTT DOK7 DPEP2 DPEP3 DRC2 DSC1 DSCAML1 DSEL DST DTNA ECRG4 EDA EDAR EDN3 EEIG1 EGFL8 EGLN3 ELAPOR1 ELOVL4 ENHO ENKUR ENPP1 ENPP3 EPHA4 EPHB1 EPHB2 EPHB3 EPHB4 EPHX4 ERBB3 EVC FAM117B FAM13A FAM153A FAM241B FAM3D FAM81A FANK1 FBLN5 FBLN7 FBXL16 FCER1A FCER2 FCRL6 FFAR4 FGD6 FGF9 FGFBP2 FGFR2 FRMPD3 FZD2 GABRD GAL3ST4 GALNT8 GATA6 GBP6 GCM1 GCNT4 GCSAM GDF10 GDF7 GDPD5 GFRA2 GGACT GIMAP7 GJA3 GLB1L3 GNAT2 GOLGA7B GPBAR1 GPC2 GPM6A GPR150 GPR162 GPR174 GPR18 GPR183 GPR20 GPR25 GPR55 GRAMD1C GRAP GRAPL GRIP1 GZMK GZMM HAL HCAR2 HCAR3 HDAC9 HDC HES4 HHAT HLA-DMB HLA-DOA HLA-DPA1 HLA-DPB1 HLA-DQA1 HLA-DQB1 HLA-DQB2 HLA-DRB1 HLA-DRB5 HLF HPCAL4 HPGDS HRK HTR1F HTR2B HTR3B HTR6 HTR7 HTRA1 HVCN1 IGFBP3 IGSF9B IL23A IL23R IL34 IL4 IL5RA IL7R IL9R INPP4B INSYN2B ISM1 ITGA4 ITGAD ITIH1 ITLN1 ITLN2 JAKMIP2 KCNA5 KCNC3 KCND3 KCNG1 KCNH3 KCNH8 KCNK10 KCNK17 KCNMB4 KCNQ3 KCNT1 KCTD15 KDF1 KHDRBS2 KIAA0319 KIAA1671 KIF26B KIT KLF12 KLHDC7A KLHL30 KLHL31 KLHL34 KLRB1 KLRG1 KLRK1 KRT1 KRT5 LAMA2 LARGE2 LCK LDOC1 LEF1 LGALS2 LGR6 LILRA4 LINGO4 LONRF2 LPAR3 LRFN2 LRP1 LRRN3 LY86 LY9 LYNX1 LYPD2 LYPD6B LZTS1 MACROD2 MAGEE1 MAL MAMDC2 MAML2 MAN1C1 MAP3K14 MCOLN3 MCUB MDFIC MEF2C MEOX1 MICU3 MID2 MLF1 MME MMP23B MMP28 MPEG1 MS4A14 MS4A2 MS4A7 MYCL MYEF2 MYO1E NAP1L2 NAP1L3 NCOR2 NDRG2 NECAB2 NECTIN3 NEFL NEFM NEGR1 NELL2 NEURL1 NEXMIF NHERF4 NHS NIPAL1 NIPAL4 NKD1 NKX6-3 NLGN4Y NLRP1 NMT2 NOG NPAS2 NPTX1 NPTXR NR3C2 NRG1 NSG1 NT5DC4 NT5E NUDT13 NYAP1 OAF OBSCN OLFM1 OLFM2 OR4D1 OTX1 P2RX6 P3H2 PADI6 PATJ PAX9 PC PCDHGB3 PCNX2 PCSK4 PCSK5 PGBD5 PHEX PHF24 PHOSPHO1 PI16 PID1 PLA2G2C PLAAT1 PLCB1 PLCD4 PLCG1 PLCH2 PLD4 PLEKHA5 PLEKHB1 PLEKHG5 PLLP PLXDC1 PLXNB2 PLXND1 PM20D1 PODN POF1B POU2F2 PPEF2 PPM1E PRAG1 PRLR PROC PROX2 PRRT1 PRSS33 PRSS41 PTCH1 PTGDR PTGDR2 PTGFRN PTPN13 PTPRK PTPRO RAB7B RAPH1 RBP7 RCN3 RD3L REEP6 REM2 RFPL2 RFX8 RGL3 RGMB RGPD1 RGS12 RGS2 RHEX RIMBP3 RIN1 RIPK4 RLN2 RNASE4 RNASE6 RORA RORC RTKN2 RTL6 RTN4R RTN4RL1 RXFP1 RYR3 SAMD3 SAMD4A SBK1 SCGB3A2 SCML4 SCN2B SCUBE1 SDK2 SDR16C5 SELENBP1 SEMA3A SEMA3C SEMA5A SEMG1 SERPINI2 SEZ6L SFRP2 SFRP5 SFTPD SH2D1A SHANK1 SHD SHROOM1 SIGIRR SIGLEC15 SIGLEC8 SIRPG SIT1 SKAP1 SLC16A10 SLC17A3 SLC27A1 SLC2A12 SLC35D3 SLC35F3 SLC35G2 SLC37A2 SLC45A2 SLC46A2 SLC4A3 SLC4A4 SLC4A8 SLC5A10 SLC5A5 SLC60A1 SLITRK4 SLITRK5 SMIM10L2A SMIM43 SMPD3 SNED1 SNURF SNX33 SOAT2 SOFU1 SORBS3 SORCS3 SOX4 SOX8 SPDYE4 SPEF2 SPEG SPINK2 SPINT1 SPMIP5 SPOCK1 SPTLC3 SSPN ST6GALNAC1 ST8SIA1 STAB1 SULF2 SULT1A2 SUSD4 SV2B SYCP2L SYDE2 TAFA1 TBC1D4 TBC1D9 TC2N TCEA3 TCF7 TCTN1 TEF TENM4 TFAP4 TGFB2 TGFBI TGFBR3 THEM4 THEM5 THEMIS TIAM1 TIGD3 TJP3 TLE2 TLR7 TMEM132C TMEM200A TMEM204 TMEM253 TMEM8B TMIE TNFRSF19 TNFRSF25 TNNT3 TNR TPCN1 TPPP TPPP3 TRABD2A TRARG1 TRAT1 TRIB2 TRIM2 TRIM64B TRIM7 TRIM9 TRPV5 TRPV6 TTC24 TTC9 TTYH2 TUNAR UBASH3A ULK2 UPK3A VAV2 VCAN VIPR1 VIT VSIG1 WDR49 WDR86 WHRN WNK2 WNT1 WNT10B WNT2B WNT7A WNT9A XCL1 XCL2 XG XKR3 XYLT1 ZCCHC18 ZDHHC1 ZFHX3 ZFP37 ZNF157 ZNF208 ZNF239 ZNF287 ZNF385A ZNF462 ZNF483 ZNF485 ZNF608 ZNF662 ZNF683 ZNF697 ZNF703 ZNF835 ZNF860 ZP3 ZSCAN23 ZSWIM5

Column: jciinsight-9-179106-s249.xlsx-Supplemental_Figure_6-Up-DEGs_in_Validation
Genes (744): A1BG ABCA13 ABCC2 ABHD5 ACBD7 ACER3 ACOX1 ACSL1 ACSL4 ACVR1B ACVRL1 ADAM32 ADAM9 ADAMTS2 ADCY4 ADGRE2 ADGRG2 ADGRG3 ADM AGFG1 AGTRAP AK4 ALCAM ALDH1A2 ALOX15B ALOX5 ALOX5AP ALPL AMN AMOTL1 AMPH ANAPC11 ANKRD34B ANO10 ANXA3 AP3B2 APCDD1 APOA2 APOBEC3B AQP9 AREG ARG1 ARHGAP24 ARHGAP26 ARHGAP29 ARHGEF17 ARID5A ARMC12 ARPC5 ARRDC4 ASPH ATP11B ATP13A3 ATP2C2 ATP6V0B ATP9A ATXN1 AZI2 B3GNT2 B3GNT5 B4GALT4 B4GALT5 BASP1 BAZ1A BCAT1 BCL2A1 BCL6 BHMT2 BLCAP BMX BNIPL BPI BST1 BTBD19 C1QTNF12 C1S C1orf162 C1orf226 C1orf74 C3 C4orf36 C7orf25 C9 C9orf72 CA12 CA4 CAB39 CACFD1 CAPN13 CAPNS2 CARD16 CATSPERE CBS CC2D2B CCDC17 CCDC62 CCDC71L CCIN CCL21 CCL24 CCNA1 CCNJL CCPG1 CD163 CD163L1 CD177 CD274 CD44 CD55 CD63 CD82 CDADC1 CDHR2 CEACAM1 CEACAM19 CEACAM4 CEBPB CEBPD CEL CEMIP2 CERS1 CFAP206 CFLAR CHIT1 CHST13 CIMIP4 CKAP4 CKLF CLDN11 CLEC1B CLEC4D CLEC4E CLEC5A CMTM4 CNGA1 CNIH4 COL7A1 COQ8B CORIN CORO6 COX6B2 COX7A2 CPB2 CPD CPE CPM CPNE5 CR1 CREB3L1 CSF3R CSGALNACT1 CSGALNACT2 CSNK1A1L CSRP2 CST7 CTRC CUTC CXCL1 CXCL16 CXCL2 CYGB CYP19A1 CYP1B1 CYSTM1 CYYR1 DAAM2 DACH1 DCAF4L1 DCDC2B DDAH2 DDIT3 DGAT2 DGKZ DHCR7 DHRS12 DHRS13 DHRS9 DLC1 DNAI7 DOK3 DPY19L3 DRAM1 DRICH1 DSC2 DUSP1 DYNLT4 DYSF DYTN EBLN2 ECHDC3 EDNRB EFEMP2 EFNA1 EMB EMILIN2 ENTPD7 ENTREP1 EPAS1 EREG ERI1 ERLIN1 ESRP2 ETS2 EVI2B EXOC3L2 EXOSC4 EXT1 F5 FAM124A FAM151B FAM194C FAM20A FAM228A FAM3B FAM89A FAP FAR1 FAR2 FBXL5 FBXO9 FCAR FCER1G FEM1C FERMT2 FES FGD4 FGF13 FGF8 FGR FHIP1B FKBP5 FLOT1 FLOT2 FLT1 FLT3 FNDC3B FNDC7 FOLR3 FOS FOSL2 FOXC1 FOXD3 FPR1 FPR2 FSD1L FSTL4 FZD9 G0S2 GABRR2 GADD45A GALNT14 GALNT2 GAS7 GBE1 GCA GCH1 GCNA GDF1 GGH GK GK3 GLIS2 GLTPD2 GNG10 GNG5 GPCPD1 GPR141 GPR160 GPR27 GPR87 GPRC5C GPX3 GRAMD1A GRB10 GRIN3B GRINA GYG1 H2AB1 H3-3B HAPSTR1 HDAC4 HFE HGF HIF1A HIF3A HIP1 HK3 HMCN1 HMGB2 HOXA9 HPGD HPN HPR HRH2 HSD17B13 HSD3B7 HYCC2 HYDIN ICAM1 ID1 IDI1 IDI2 IDNK IER2 IFITM2 IFNGR1 IGF1R IGFLR1 IL18R1 IL18RAP IL1R1 IL1R2 IL1RAP IL27 IL33R IL36R IL4R INMT INSIG2 INSL3 IPMK IRAG1 IRAK2 IRAK3 IRF2BPL IRS2 ITGA7 ITGA9 ITGAM ITIH4 ITPKC IVNS1ABP JAG1 JAK3 JDP2 JMJD6 KBTBD7 KCNE1 KCNE5 KCNH3 KIAA0825 KIF1B KIFC3 KL KLF14 KLF7 KLF9 KLHL2 KLHL8 KLLN KREMEN1 KRT8 KYNU LAIR1 LAMC1 LASP1NB LAT2 LATS2 LDHA LGALS9C LHX4 LILRA5 LIN7A LIPK LIPN LMTK1 LNPEP LPL LRG1 LRRC37A3 LRRC70 LRRN1 LY6G6C LY6G6D LY96 LYVE1 MAB21L3 MACIR MAFG MAGIX MAK MAN2A2 MANSC1 MAOA MAP2K6 MAP3K15 MAP3K20 MAP3K8 MAPK13 MAPK14 MCAM MCEMP1 MCTP1 MCTP2 MERTK METTL9 MFGE8 MGAM MMP19 MMP25 MMP8 MMP9 MMRN1 MOCOS MOGAT1 MPZL1 MRC1 MROH6 MS4A4A MSL3 MSRB1 MT1G MT1M MUC1 MUCL1 MXD1 MYBPC3 MYO10 NABP1 NAIP NAMPT NBN NDNF NDUFB3 NEBL NECAB1 NECTIN2 NEDD4 NFE2 NFKBIA NKIRAS1 NLRC4 NLRP6 NNMT NOL3 NOS1AP NOXRED1 NR2E1 NSG2 NSUN7 NTSR1 NUDT5 NUP210L NXNL2 OLAH OLFM4 OLFML2A OLFML3 OLIG1 OMG OPLAH OR10V1 OR4F21 OR4F3 OR52B2 OR52B4 OR52L1 OR52M1 OR52N1 OR52W1 OR56B4 OR6V1 OR9A2 ORM1 ORM2 OSM OTULINL P4HA2 PAG1 PAPSS2 PAQR6 PCMT1 PCNX1 PCOLCE2 PCP4L1 PCSK9 PDGFC PDSS1 PEAK3 PECR PELI1 PER1 PFKFB2 PFKFB3 PFKFB4 PGD PGK1 PGLYRP1 PGM2 PGM5 PGS1 PHTF1 PKP2 PLBD1 PLEKHG6 PLIN2 PLIN4 PLIN5 PLK3 PLPP3 PLSCR1 PLSCR2 PLXNC1 POR POU5F1 PPARG PPM1N PPP1R3D PPP4R2 PRAM1 PREX1 PRG2 PRL PROK2 PROM1 PRSS27 PRSS8 PTCHD3 PTEN PTGFR PTN PTX3 PXK PXT1 PYGL QSOX1 QTMAN RAB1A RAB20 RAB24 RAB31 RAB32 RAB3C RAB5IF RABGEF1 RADIL RALGAPA2 RAPGEF4 RAPSN RARRES2 RASGEF1A RBM11 RBMS1 RBP5 RCOR2 RCVRN REEP2 REPS2 RETN RGL1 RHBDL1 RILPL1 RIPOR2 RNASE8 RNF13 RNF144B RNF146 RNF175 ROM1 ROPN1L RP1L1 RSPH9 RTN3 S100A11 S100A12 S100A8 S100A9 S100P SAMD14 SAMD15 SAMSN1 SAP30 SAT1 SCN1B SCN5A SCN8A SCN9A SCPEP1 SCRG1 SDCBP SDHAF3 SELENOT SEMA6B SERPINB1 SERPINB2 SERPINC1 SGMS2 SH2D4A SH3PXD2B SHOC1 SIGLEC9 SIPA1L2 SIRPA SIRT5 SLA SLC10A1 SLC11A1 SLC16A4 SLC1A3 SLC22A1 SLC22A13 SLC22A15 SLC22A4 SLC25A40 SLC26A6 SLC26A8 SLC28A3 SLC2A3 SLC31A2 SLC36A4 SLC37A3 SLC38A2 SLC39A8 SLC49A4 SLC4A9 SLC6A6 SLCO4A1 SLCO4C1 SLIT1 SLPI SMAP2 SMARCD3 SMTN SNX10 SOCS3 SORT1 SOS2 SPACA6 SPACDR SPAG4 SPATC1 SPDYA SPI1 SPINK8 SPP1 SPRED2 SPRY3 SPTLC2 SPTSSA SQOR SRGAP1 SRGN SRPK1 SSTR4 ST3GAL4 ST6GALNAC3 STAC STARD13 STK3 STON1 STXBP5 SULT1B1 SULT1C4 SYCP2 SYN1 SYN2 TAAR1 TAAR5 TAAR6 TAAR8 TAAR9 TAFA2 TANK TARM1 TAS2R38 TAS2R39 TAS2R40 TBC1D14 TBC1D16 TBC1D3H TBC1D8 TCN1 TDRD9 TESMIN TF TFCP2L1 TG TGFA THBD THBS1 TIMP4 TIPARP TIPE3 TLE3 TLR1 TLR2 TLR4 TLR5 TLR8 TMED8 TMEM144 TMEM169 TMEM236 TMEM54 TMEM70 TMEM88 TMLHE TMTC1 TNFAIP3 TNFAIP6 TP53I3 TPK1 TPST1 TRIB1 TRIM25 TRIM9 TRIQK TROAP TRPV5 TSC22D3 TSEN34 TSHZ3 TSPAN12 TSPO TUT7 TXN TYW5 UBE2J1 UBXN2B UGCG UNC5A UPB1 UPP1 VEGFA VLDLR VNN1 VNN2 VSIG10L VSIG4 VSTM1 VTN VWA5A WDFY3 WFDC1 YAP1 ZBTB16 ZFP69B ZNF281 ZNF396 ZNF429 ZNF438 ZNF443 ZNF608 ZNF787

Column: jciinsight-9-179106-s249.xlsx-Supplemental_Figure_6-Down-DEGs_in_Validation
Genes (826): ABCA3 ABCB1 ABCB4 ABCD2 ABHD14A ABI3 ABO ABTB3 ACE ACER1 ACOT11 ACOT4 ACVR2A ACY3 ADAM12 ADAM23 ADAMTS1 ADAMTS10 ADAMTS17 ADAMTSL5 ADCK1 ADCY9 ADGRA2 ADGRA3 ADGRB2 ADGRD1 ADGRG1 ADGRG5 ADGRL1 ADRB1 ADRB2 AFAP1 AFF3 AGAP1 AGFG2 AGMAT AGRN AHNAK AJAP1 AJM1 AK5 AKAP5 ALMS1 ALS2CL AMER1 AMIGO1 AMOT ANKH ANKS6 ANKUB1 ANO9 APBA2 APBB1 APOBEC3H APRT ARHGAP8 ARHGEF10L ARK2C ARL10 ARL4C ARVCF ASB13 ATP10A ATP1A3 ATP6V0E2 B3GAT1 B3GNT3 BACH2 BCAS4 BCL11B BCL2 BCL2L14 BCL9L BFSP1 BICDL1 BMERB1 BMI1 BNC2 BOK C12orf42 C12orf57 C1QTNF3 C1orf21 C2orf15 C2orf81 C3orf18 C9orf78 CA11 CA5B CABP4 CABP5 CACNA1H CACNA2D2 CALHM2 CAMK2N1 CAMK4 CAMTA1 CARD11 CARMIL2 CARMIL3 CARNS1 CASS4 CBR3 CCDC102A CCDC136 CCDC85C CCDC88C CCL5 CCNI2 CCR4 CCR5 CCR6 CCR7 CCR8 CD101 CD160 CD1A CD1C CD1E CD2 CD200 CD207 CD22 CD244 CD247 CD28 CD300LB CD3D CD3E CD3G CD4 CD40LG CD5 CD52 CD6 CD7 CD72 CD8A CD8B CD96 CDC25B CDC50B CDON CELSR2 CELSR3 CEP126 CEP78 CERCAM CFAP161 CHI3L2 CHIC1 CHN2 CIMAP2 CLCF1 CLEC4C CLEC4F CLIC3 CLSTN1 CLYBL CNR2 COL13A1 COL19A1 COL6A1 COL6A2 COLGALT2 COPZ2 COQ10A CPA5 CPAMD8 CPEB1 CRIM1 CRIP1 CRIP2 CRLF2 CROCC CROT CRTAM CRYZ CTSF CTSW CXCR5 CYB561 CYP2U1 CYSLTR2 DAGLA DBNDD1 DBP DCANP1 DCHS1 DDI1 DEGS2 DGKK DHODH DHRS3 DIABLO DIP2C DLG5 DMRTC1B DNAH6 DNAJC6 DNPEP DOCK9 DPP4 DRAXIN DST DTHD1 DTX1 DTX3 DUSP14 DYRK2 EARS2 EBF1 ECRG4 EDAR EDN3 EEIG1 EGR2 EHF EIF3G ELOVL4 EML5 ENAH ENKUR ENPP5 EOMES EPHA4 EPHX2 ERAP2 ERBB2 ESM1 ESYT1 ETNK2 EVC EVC2 EVL EXOG EXPH5 F8 FAM117B FAM169A FAM178B FAM241B FAM24B FAM50B FANK1 FASLG FAT4 FBXL16 FBXO24 FBXO31 FCER2 FCGBP FCMR FCRL3 FCRL6 FEZ1 FGFBP2 FLT3LG FMNL3 FOXP3 FSCN2 FYN GAL3ST4 GALNT12 GAS1 GATA3 GATA6 GCSAM GDF10 GDF11 GIMAP5 GIMAP7 GIPC1 GIPR GLS2 GNAL GNAO1 GNGT2 GNLY GOLGA7B GPA33 GPBAR1 GPC4 GPR150 GPR153 GPR174 GPR18 GPR183 GPR20 GPR25 GPR68 GPR75 GPRASP1 GPRASP2 GPRIN3 GPSM1 GRAP GREM2 GSDMA GSE1 GZMA GZMB GZMH GZMK GZMM HABP4 HAS3 HCN2 HDAC9 HDX HEATR9 HEG1 HGH1 HIVEP3 HKDC1 HLA-DOA HLA-DOB HLA-DPB1 HLA-DQA1 HLF HOPX HOXB4 HPCAL4 HTR6 HVCN1 ICOS ICOSLG IFFO2 IFNE IFNG IFNW1 IGFBP3 IGFBP4 IGFBP6 IGSF9B IKZF2 IKZF3 IL12RB2 IL2RB IL32 IL4 IL5RA IL7R IL9R IMP3 INPP4B INTS14 IQSEC3 IRF6 ISM1 ITK ITM2A ITPR3 ITSN1 JAG2 JAKMIP1 JAKMIP2 JPH4 JUP KAT6B KCNA6 KCNG1 KCNH2 KCNH8 KDM2B KDM8 KIF19 KIF21A KIF3A KIF5C KIR2DL3 KIR3DL1 KIR3DL2 KLF12 KLHDC1 KLHDC4 KLHL3 KLRB1 KLRC1 KLRC3 KLRC4 KLRD1 KLRF1 KLRG1 KLRK1 KNOP1 KRABD1 KRTAP10-11 LAG3 LAMA2 LARGE2 LAT LBH LCK LCN10 LDHAL6B LDHB LDLRAD4 LDOC1 LEF1 LGALS2 LGALS3BP LGALS4 LGALS9B LGR6 LILRA4 LIM2 LIMA1 LLGL2 LMCD1 LMTK3 LOC728743 LPAR5 LPXN LRATD2 LRFN2 LRFN3 LRRC43 LTA LTBP3 LY86 LY9 LYPD2 LZTS1 MACROH2A2 MAGED4 MAGEE1 MAGI3 MAL MAN1C1 MANEAL MAP4K1 MAP9 MAPK8IP1 MATK MB21D2 MBLAC2 MCF2L MCF2L2 MCOLN2 MDFIC MEN1 MEOX1 MICAL2 MID2 MLF1 MLLT3 MMP11 MORC2 MORC4 MORN3 MORN4 MRGPRD MRPL48 MRTFB MS4A1 MTCL2 MYBL1 MYCL MYEF2 MYL11 MYO6 MYORG MYRF NAP1L2 NAP1L3 NCALD NCAM1 NCR3 NDRG2 NECTIN3 NEDD9 NEFL NEFM NEO1 NFATC2 NIBAN3 NKD1 NLRC3 NMT2 NMUR1 NOP53 NOS3 NOXA1 NPAS2 NPTXR NR1D1 NR1D2 NR3C2 NSG1 NT5E NTN5 NUAK1 NUP210 OBSCN OCIAD2 OLFM1 OR2L13 OR2T3 OSBPL3 OSBPL5 OSBPL7 OVGP1 OVOL2 OXTR P2RX6 P2RY10 P2RY11 P3H4 PACS2 PACSIN1 PAK6 PANK1 PARD6G PARP15 PATJ PATZ1 PAX5 PCBP4 PCDHGB5 PCED1B PCNX2 PDCD1 PDCD7 PDE7B PDE9A PDGFD PDGFRB PDZD4 PER3 PEX11A PFN2 PGAP3 PHLDB2 PI16 PID1 PIK3C2B PITHD1 PLCB1 PLCG1 PLCH2 PLD4 PLEKHA1 PLEKHA4 PLEKHB1 PLEKHO1 PLLP PLVAP PLXND1 PMEPA1 PNPLA4 PODN POF1B POGLUT3 POLR1C POLR1E POMGNT2 PPFIA3 PPIE PPIH PPM1K PPP1R13B PPP1R16B PRAG1 PRF1 PRICKLE1 PRKACB PRKCH PRKCQ PROC PROCR PRSS21 PRSS22 PRSS23 PRSS33 PRSS35 PTCH1 PTGDR PTGDR2 PTGDS PTK7 PTPRK PTPRM PTRH1 PVALB PVRIG PYHIN1 RAB40B RARG RASGRP1 RCAN2 RCAN3 RDH13 REEP6 RFTN1 RGS9 RHNO1 RHOF RIC3 RIMBP3B RNF125 RNF157 RNF207 RNF212 RNF43 RORC RPS6KA5 RPTOR RRAS2 RRP1B RTKN2 RTL6 RTN4R RUNX3 S1PR5 SACK1G SAMD10 SAMD3 SARDH SARM1 SBK1 SCD5 SDK2 SEMA4F SEMA5A SERP2 SEZ6L SFMBT2 SGCD SGK1 SGSM1 SH2D1A SH2D1B SH2D2A SH3BP4 SH3YL1 SHE SHISA4 SHISAL2A SIDT1 SIGIRR SIGLEC8 SIRPG SIT1 SKAP1 SLAMF6 SLC17A3 SLC24A1 SLC30A4 SLC35F3 SLC37A2 SLC39A10 SLC41A1 SLC47A1 SLC4A3 SLC4A4 SLC5A5 SLFN12L SMAGP SMPD3 SMYD5 SNED1 SNPH SOAT2 SOX13 SOX8 SPIC SPIN2B SPN SPNS3 SPOCK1 SPOCK2 SPON2 SPTLC3 SPTSSB SSBP3 ST3GAL5 ST6GALNAC1 ST8SIA1 STARD9 STMN3 STRC SULF2 SUPT3H SYDE2 SYNE2 SYNGR1 SYTL2 TARP TASP1 TBC1D19 TBX21 TC2N TCEA3 TCEAL2 TCF7 TCL1A TCTN1 TCTN2 TEF TESPA1 TET1 TGFB2 TGFBI TGFBR3 THEM4 THEMIS THNSL1 THRB TIAM1 TIFAB TIGD6 TIGIT TKTL1 TLE2 TLE5 TLR3 TLR7 TM4SF19 TMEM109 TMEM14A TMEM158 TMEM178A TMEM204 TMEM25 TMEM8B TMIE TMIGD2 TMPRSS6 TNFRSF11A TNFRSF13C TNFRSF25 TNFRSF4 TNFSF15 TNNT1 TOX TP53 TPPP TPPP3 TRABD2A TRAF5 TRAT1 TRIB2 TRIM46 TRIM49D2 TRPM4 TSEN54 TSHZ1 TSHZ2 TSKS TSPAN6 TTC22 TTC24 TTYH2 TUBB4A TULP3 TXK UBASH3A ULBP3 UNC45B UNG UPK3A URGCP USP18 USP28 USP36 USP44 USP5 UST UTP20 VCAM1 VIT VPREB3 VSIG1 WDR86 WNT10B WNT16 WNT7A XCL2 XYLB ZAP70 ZBED1 ZBED3 ZBTB4 ZBTB9 ZC3H12D ZCCHC18 ZDHHC14 ZFP2 ZFP37 ZFPM1 ZFYVE28 ZIK1 ZMAT4 ZNF157 ZNF202 ZNF239 ZNF286A ZNF287 ZNF30 ZNF32 ZNF385A ZNF395 ZNF483 ZNF485 ZNF502 ZNF566 ZNF575 ZNF600 ZNF610 ZNF662 ZNF683 ZNF689 ZNF703 ZNF74 ZNF793 ZNF80 ZNF827 ZNF831 ZNF835 ZNF837 ZNF853 ZNF860 ZSWIM5 ZXDA ZXDB
